Paper: PMC6757289
Source: Rummagene, which extracts columns of genes from supplementary tables. Genes are given as human symbols even where the study used another organism, and not in the table's order.

Column: cb9b00505_si_002.xlsx-Sheet2-Unnamed_0
Caption: cb9b00505_si_002.xlsx
Genes (98): BRSK1 BRSK2 BTK CAMK1 CHEK1 CHEK2 CLK2 CSK DAPK1 DDR2 DYRK1A DYRK2 DYRK3 EIF2AK3 ERBB4 FLT1 GCK HIPK1 HIPK2 HIPK3 INSR INSRR IRAK1 IRAK4 JAK2 MAP2K1 MAP2K2 MAP2K6 MAP3K1 MAP3K11 MAP3K5 MAP3K9 MAP4K3 MAP4K5 MAPK1 MAPK10 MAPK15 MAPK3 MAPK7 MAPK8 MAPK9 MAPKAPK2 MAPKAPK3 MAPKAPK5 MARK1 MARK2 MARK3 MARK4 MELK MINK1 MKNK1 MKNK2 NEK6 NUAK1 OSR1 PAK2 PAK4 PAK5 PAK6 PDGFRA PDK1 PHKA2 PIM1 PIM2 PIM3 PKD1 PKN2 PLK1 PTK6 RIPK2 RPS6KA1 RPS6KA3 RPS6KA5 RPS6KB1 SGK1 SIK2 SIK3 SRPK1 STK11 STK24 STK26 STK3 STK33 SYK TBK1 TEK TESK1 TGFBR1 TLK1 TSSK1B TTBK1 TTBK2 TTK ULK1 ULK2 WNK1 YES1 ZAP70
